Gene lists read by software from the paper's tables and supplementary files (Rummagene). Names were converted to human gene symbols, whatever the organism studied; row order is not kept.

Genes (5): CCL2, CXCR2, GAPDH, CCR2, CXCL1
Column: fnmol-14-629910.nxml--Genes
Caption: in a Step One Plus real-time qPCR instrument using the primer sequences shown in **Table 2**  Primer sequencesGAPDHCCL2CCR2CXCL1CXCR2

Paper: PMC8096983
